Paper: PMC2577007
Source: Rummagene, which extracts columns of genes from supplementary tables. Genes are given as human symbols even where the study used another organism, and not in the table's order.

Column: pone.0003645.s008.xls-AR2orMoreOf3-0_005-ingene_name
Caption: reproduced in exactly two of the three (Figure 1A). Their coordinates are provided in **Table S1**  189 L1/L2 ARORs and 1,189 AcH3 occupied regions(0.60 MB XLS)  Click here for additional data file
Genes (72): ABHD12, ACSS1, AKT2, ANGPT4, APMAP, B4GALT5, BCL2L1, BTBD3, CBFA2T2, CCNP, CDH22, CDK5RAP1, CFAP61, CHD6, CHMP4B, CRTC1, CST3, CTNNBL1, CYP2A7, DEFB127, DEFB132, DHX35, DNAAF9, DNMT3B, DTD1, ELL, EPB41L1, EYA2, GARRE1, JAG1, KIF3B, LSM14A, MACROD2, NCOA3, NCOA5, NLRP9, PCSK2, PLCB1, PLCB4, PTPRT, PYGB, RALGAPA2, RALY, RIN2, RYR1, SAE1, SEMG1, SEMG2, SHLD1, SIPA1L3, SLA2, SLC24A3, SNRPB2, STK4, TASP1, TBC1D20, TMC2, TMEM230, TSHZ3, TTI1, ZBTB32, ZNF226, ZNF227, ZNF341, ZNF536, ZNF546, ZNF549, ZNF568, ZNF577, ZNF587, ZNF805, ZSCAN5A

Column: pone.0003645.s008.xls-AR2orMoreOf3-0_005-upgene_name
Caption: reproduced in exactly two of the three (Figure 1A). Their coordinates are provided in **Table S1**  189 L1/L2 ARORs and 1,189 AcH3 occupied regions(0.60 MB XLS)  Click here for additional data file
Genes (92): ACSS1, ADIG, AKT2, AP2S1, ARHGEF1, ASIP, BPIFA2, BTBD3, CBFA2T2, CDH22, CDK5RAP1, CHD6, CHMP4B, COX4I2, CRNKL1, CRTC1, CST7, CST9, CTNNBL1, DEFB127, DEFB132, DHX35, DNAAF9, DNMT3B, DTD1, ELL, ELMO2, EPB41L1, EPPIN, EYA2, FAAP24, FAM110A, FBXO46, FERMT1, FPR3, GARRE1, GTSF1L, JAG1, KCTD15, KIF3B, KLK15, LILRB4, LSM14A, MACROD2, NCOA3, NCOA5, NLRP13, PAX1, PCSK2, PIGT, PLAUR, PLCB1, PLCB4, PLEKHF1, PROCR, PTGIS, PYGB, RAB5IF, RALGAPA2, RALY, RBCK1, RIN2, RYR1, SAE1, SEMG1, SEMG2, SHLD1, SIGLEC1, SIPA1L3, SIRPG, SLC23A2, SLC24A3, SLX4IP, SNRPB2, STK4, TMC2, TSHZ3, TTC9B, WFDC2, ZBTB32, ZIM2, ZMYND8, ZNF226, ZNF227, ZNF229, ZNF341, ZNF536, ZNF546, ZNF549, ZNF568, ZNF587, ZNF805

Column: pone.0003645.s008.xls-AR2orMoreOf3-0_005-downgene_name
Caption: reproduced in exactly two of the three (Figure 1A). Their coordinates are provided in **Table S1**  189 L1/L2 ARORs and 1,189 AcH3 occupied regions(0.60 MB XLS)  Click here for additional data file
Genes (96): ABHD12, ACSS1, AHCY, AKT2, ANGPT4, APMAP, ARHGAP35, ATRN, B4GALT5, BBC3, BCL2L1, BMP2, BTBD3, C19orf12, C20orf144, CBFA2T2, CCNP, CDH22, CDK5RAP1, CFAP61, CHD6, CHGB, CST3, CST9L, CTNNBL1, DEFB115, DEFB127, DEFB132, DNAAF9, DPF1, EIF2S2, ELL, EPB41L1, FLRT3, GARRE1, GPI, HSPA12B, IRGC, JAG1, KCNS1, KIZ, KLK3, MAFB, MAP4K1, MAPRE1, MMP24, NCOA5, NKX2-2, NLRP8, NLRP9, NOP56, OTOR, PCSK2, PLCB1, PLCB4, PRNP, PTPRT, RABAC1, RALGAPA2, RALY, SCP2D1, SEMG2, SIRPA, SIX5, SLA2, SLC32A1, SLC52A3, SLPI, SNPH, SPTLC3, SULF2, TASP1, TBC1D20, TGM2, TMEM230, TOX2, TSHZ3, TTI1, USP29, VSTM2L, WFDC2, WFDC6, WFDC8, WTIP, ZFP36, ZMYND8, ZNF180, ZNF226, ZNF233, ZNF341, ZNF460, ZNF507, ZNF550, ZNF577, ZNF587, ZNF780B

Column: pone.0003645.s008.xls-AcH3Overlap_Run1_0_005_csv-ingene_name
Caption: reproduced in exactly two of the three (Figure 1A). Their coordinates are provided in **Table S1**  189 L1/L2 ARORs and 1,189 AcH3 occupied regions(0.60 MB XLS)  Click here for additional data file
Genes (567): A1BG, AAR2, ABHD12, ACOT8, ACSS1, ACTL10, ACTMAP, ACTN4, ACTR5, AHCY, AKT1S1, AKT2, ALDH16A1, ALKBH6, ANKEF1, ANKRD27, AP2A1, AP2S1, AP5S1, APMAP, APOC1, ARFGEF2, ARHGAP35, ARHGEF1, ATP13A1, ATRN, B4GALT5, BAX, BBC3, BCAM, BCAT2, BCL2L1, BCL3, BFSP1, BLCAP, BLOC1S3, BLVRB, BRSK1, BTBD3, C20orf144, C20orf96, CALM3, CAPNS1, CARD8, CATSPERG, CBFA2T2, CCDC106, CCDC9, CCDC97, CCM2L, CDC25B, CDK5RAP1, CDS2, CEBPG, CENPB, CEP89, CFAP61, CHD6, CHMP2A, CHMP4B, CIC, CLASRP, CLEC11A, CLPTM1, CNFN, COLGALT1, COMMD7, COPE, COQ8B, COX6B1, CPNE1, CRLS1, CRTC1, CSE1L, CSNK2A1, CST3, CTNNBL1, CYTH2, DBP, DDRGK1, DDX27, DEDD2, DHDH, DHX34, DHX35, DLGAP4, DLL3, DMPK, DMWD, DNAAF3, DNAAF9, DNMT3B, DPF1, DSN1, DSTN, DTD1, DUSP15, DYNLRB1, DYRK1B, DZANK1, E2F1, ECH1, EDEM2, EGLN2, EID2, EID2B, EIF2S2, EIF3K, EIF6, ELL, ELMO2, EMP3, ENTPD6, EPB41L1, EPN1, ERCC1, ERCC2, ERGIC3, ESF1, ETFB, ETHE1, ETV2, EXOSC5, EYA2, FAAP24, FAM110A, FBL, FBXO46, FERMT1, FITM2, FIZ1, FKBP8, FOSB, FTL, FUT1, FUZ, FXYD3, GARRE1, GATAD2A, GDF15, GDF5, GEMIN7, GGT7, GINS1, GMIP, GPATCH1, GRAMD1A, GRWD1, GSK3A, GSS, GYS1, GZF1, HAUS5, HM13, HNRNPL, HNRNPUL1, HOMER3, HPN, HSD17B14, ID1, IDH3B, IFT52, IGFLR1, IL4I1, IRF3, IRGQ, ISOC2, ITCH, ITPA, ITPKC, JAG1, KCNN1, KCTD15, KDELR1, KIF16B, KIF3B, KIZ, KLHL26, KLK2, KLK3, KLK4, KMT5C, KPTN, KXD1, L3MBTL1, LENG1, LENG9, LIG1, LIN37, LIPE, LPAR2, LPIN3, LRFN3, LRP3, LSM14A, LSM4, LSR, LTBP4, LYPD3, MACROD2, MAFB, MANBAL, MAP1LC3A, MAP1S, MAST3, MATN4, MAVS, MBOAT7, MED25, MEF2B, MEGF8, MGME1, MKKS, MMP24, MPV17L2, MROH8, MRPS26, MTCL2, MYADM, MYBL2, MYH14, MZF1, NANP, NAPA, NAPB, NAT14, NCOA3, NCOA5, NCOA6, NDRG3, NECAB3, NEURL2, NFKBID, NFS1, NLRP2, NOL4L, NOP53, NOP56, NOSIP, NPAS1, NR1H2, NR2C2AP, NRSN2, NSFL1C, NUCB1, NXT1, OPA3, OSCAR, OSER1, PAF1, PAFAH1B3, PAK4, PAK5, PANK2, PAX1, PBX4, PCED1A, PCNA, PDCD2L, PDCD5, PDE4C, PDRG1, PGLS, PGPEP1, PHF20, PHLDB3, PIGT, PIGU, PIH1D1, PIK3R2, PKIG, PLAGL2, PLAUR, PLCB1, PLCB4, PLCG1, PLD3, PLEKHF1, PLEKHG2, PNKP, POLD1, POLR2I, POP4, PPFIA3, PPP1R12C, PPP1R13L, PPP1R15A, PPP2R1A, PPP5C, PPP6R1, PREX1, PRKD2, PRMT1, PRNP, PROCR, PROSER3, PRRG2, PSMC4, PSMD8, PSMF1, PTOV1, PTPRA, PVR, PYGB, RAB3A, RAB4B, RABAC1, RALGAPA2, RALGAPB, RALY, RBBP9, RBCK1, RBL1, RCN3, RDH13, REX1BD, RHPN2, RIN2, RNF114, RNF24, RPL13A, RPL18, RPL18A, RPL28, RPS11, RPS16, RPS19, RPS5, RPS9, RRAS, RRBP1, RUVBL2, SACK1D, SAE1, SAMD4B, SAMHD1, SARS2, SCAND1, SDC4, SDCBP2, SEC23B, SELENOW, SERINC3, SERTAD1, SERTAD3, SHKBP1, SHLD1, SIPA1L3, SIRT2, SIX5, SLA2, SLC1A5, SLC23A2, SLC24A3, SLC25A42, SLC27A5, SLC35H1, SLC52A3, SLC9A8, SLPI, SLX4IP, SMOX, SNAI1, SNRNP70, SNRPB, SNRPB2, SNRPD2, SNTA1, SNX5, SOX12, SPAG4, SPATA2, SPEF1, SPHK2, SPINT2, SPTBN4, SPTLC3, SRC, SRSF6, STAU1, STK35, STK4, STRN4, SUGP1, SUGP2, SULF2, SUPT5H, SYMPK, SYNDIG1, SYNE4, SYS1, TASP1, TBC1D20, TEAD2, TFPT, TGIF2, TGM3, THAP8, TIMM50, TM9SF4, TMC4, TMEM161A, TMEM230, TMX4, TOMM34, TOMM40, TOP1, TOX2, TP53INP2, TPX2, TRAPPC2, TRAPPC6A, TRIB3, TRIM28, TRMT6, TRPC4AP, TRPM4, TSHZ3, TSSK6, TTC9B, TTI1, TTLL9, TTPAL, U2AF1L4, U2AF2, UBA52, UBE2C, UBE2M, UBE2S, UBOX5, UPF1, UQCRFS1, URI1, VASP, VRK3, WDR88, WFDC3, XRCC1, XRN2, YIF1B, YWHAB, ZBTB32, ZBTB45, ZCCHC3, ZFP30, ZFP36, ZFP82, ZHX3, ZMYND8, ZNF112, ZNF133, ZNF134, ZNF14, ZNF155, ZNF160, ZNF17, ZNF175, ZNF180, ZNF181, ZNF211, ZNF221, ZNF222, ZNF223, ZNF224, ZNF226, ZNF227, ZNF229, ZNF233, ZNF234, ZNF235, ZNF256, ZNF260, ZNF264, ZNF28, ZNF284, ZNF285, ZNF296, ZNF30, ZNF302, ZNF304, ZNF320, ZNF324, ZNF329, ZNF331, ZNF334, ZNF335, ZNF337, ZNF341, ZNF343, ZNF345, ZNF350, ZNF383, ZNF415, ZNF416, ZNF417, ZNF418, ZNF419, ZNF420, ZNF428, ZNF432, ZNF444, ZNF45, ZNF460, ZNF461, ZNF468, ZNF471, ZNF480, ZNF507, ZNF529, ZNF530, ZNF543, ZNF544, ZNF546, ZNF548, ZNF549, ZNF550, ZNF551, ZNF552, ZNF565, ZNF566, ZNF567, ZNF569, ZNF571, ZNF573, ZNF574, ZNF575, ZNF580, ZNF582, ZNF583, ZNF584, ZNF585A, ZNF585B, ZNF586, ZNF587, ZNF599, ZNF600, ZNF607, ZNF610, ZNF611, ZNF613, ZNF614, ZNF615, ZNF628, ZNF649, ZNF665, ZNF667, ZNF701, ZNF71, ZNF765, ZNF766, ZNF773, ZNF776, ZNF780A, ZNF780B, ZNF787, ZNF790, ZNF792, ZNF793, ZNF808, ZNF813, ZNF83, ZNF835, ZNF875, ZNFX1, ZSCAN22, ZSCAN5A, ZSWIM1

Column: pone.0003645.s008.xls-AcH3Overlap_Run1_0_005_csv-upgene_name
Caption: reproduced in exactly two of the three (Figure 1A). Their coordinates are provided in **Table S1**  189 L1/L2 ARORs and 1,189 AcH3 occupied regions(0.60 MB XLS)  Click here for additional data file
Genes (609): A1BG, AAR2, ABHD12, ACOT8, ACSS1, ACTL10, ACTMAP, ACTN4, ACTR5, ADIG, AHCY, AKT1S1, AKT2, ALDH16A1, ALKBH6, ANKEF1, ANKRD27, AP2A1, AP2S1, AP5S1, APMAP, APOC1, ARFGEF2, ARHGAP35, ARHGEF1, ATP13A1, ATRN, AURKC, BANF2, BAX, BCAM, BCAT2, BCL2L1, BCL3, BFSP1, BLCAP, BLOC1S3, BLVRB, BPIFA2, BRSK1, BTBD3, C20orf96, CALM3, CAPNS1, CARD8, CATSPERG, CBFA2T2, CCDC106, CCDC9, CCDC97, CCM2L, CCNE1, CD79A, CD93, CDC25B, CDK5RAP1, CDS2, CEBPG, CEP89, CFAP61, CHD6, CHMP2A, CHMP4B, CHST8, CIC, CILP2, CLASRP, CLC, CLEC11A, CLPTM1, CNFN, COLGALT1, COMMD7, COMP, COPE, COQ8B, COX4I2, COX6B1, CPNE1, CRLS1, CRTC1, CSE1L, CSNK2A1, CST9, CTNNBL1, CTU1, DDRGK1, DDX27, DEDD2, DEFB132, DHDH, DHX34, DHX35, DLGAP4, DLL3, DMPK, DNAAF3, DNAAF9, DNMT3B, DPF1, DSN1, DSTN, DTD1, DUSP15, DYNLRB1, DYRK1B, DZANK1, ECH1, EDEM2, EGLN2, EID2, EID2B, EIF2S2, EIF3K, EIF6, ELL, ELMO2, EMP3, EPB41L1, EPN1, EPS8L1, ERCC1, ERCC2, ERF, ERGIC3, ESF1, ETFB, ETHE1, ETV2, EXO5, EXOSC5, EYA2, FAAP24, FAM110A, FBL, FBXO46, FERMT1, FITM2, FIZ1, FKBP8, FOSB, FOXA3, FOXS1, FTL, FUT2, FUZ, FXYD3, GARRE1, GATAD2A, GDF15, GDF5, GEMIN7, GGT7, GINS1, GMFG, GMIP, GPATCH1, GRAMD1A, GRWD1, GSK3A, GSS, GTSF1L, GYS1, GZF1, HAUS5, HM13, HNF4A, HNRNPL, HNRNPUL1, HOMER3, HPN, ID1, IDH3B, IFT52, IGFLR1, IL12RB1, IL4I1, IRF2BP1, IRF3, IRGQ, ISOC2, ITCH, ITPA, ITPKC, IZUMO1, JAG1, JUND, KCNN1, KCTD15, KDELR1, KIF16B, KIF3B, KIZ, KLHL26, KLK15, KLK2, KLK3, KLK4, KMT5C, KPTN, KXD1, L3MBTL1, LAMP5, LENG1, LENG9, LIG1, LIN37, LIN7B, LMTK3, LPIN3, LRFN1, LRFN3, LRP3, LSM14A, LSM4, LSR, LTBP4, MACROD2, MAFB, MANBAL, MAP1LC3A, MAP1S, MAP3K10, MATN4, MAU2, MAVS, MBOAT7, MED25, MEF2B, MEGF8, MGME1, MKKS, MMP24, MPV17L2, MROH8, MRPS26, MTCL2, MYADM, MYBL2, MYH14, MZF1, NANOS2, NANP, NAPA, NAPB, NAPSA, NAT14, NCOA3, NCOA5, NCOA6, NDRG3, NECAB3, NECTIN2, NEURL2, NFKBID, NFS1, NKPD1, NKX2-2, NLRP2, NLRP5, NLRP7, NOL4L, NOP53, NOP56, NOSIP, NPAS1, NR1H2, NR2C2AP, NRSN2, NUCB1, NUMBL, NXT1, OPA3, OSCAR, OSER1, OTOR, OVOL2, PAF1, PAFAH1B3, PAK4, PAK5, PANK2, PAX1, PBX4, PCED1A, PCNA, PCSK2, PDCD2L, PDCD5, PDE4C, PDRG1, PGLS, PGPEP1, PHF20, PHLDB3, PIGT, PIH1D1, PIK3R2, PKIG, PLAGL2, PLAUR, PLCB1, PLCB4, PLD3, PLEKHF1, PLEKHG2, PNKP, POLD1, POLR2I, POP4, PPFIA3, PPP1R13L, PPP1R15A, PPP2R1A, PPP5C, PPP6R1, PREX1, PRKD2, PRMT1, PRNP, PROCR, PROSER3, PRR12, PRRG2, PRX, PSMC4, PSMD8, PSMF1, PTGIS, PTOV1, PTPRA, PVR, PYGB, RAB3A, RAB4B, RAB5IF, RABAC1, RALGAPA2, RALGAPB, RALY, RASSF2, RBBP9, RBCK1, RBL1, RCN3, RDH13, REX1BD, RGS9BP, RIN2, RNF114, RNF24, RPL13A, RPL18, RPL18A, RPL28, RPS11, RPS16, RPS19, RPS5, RPS9, RRBP1, RUVBL2, SACK1C, SACK1D, SAE1, SAMD4B, SAMHD1, SARS2, SCAND1, SDC4, SDCBP2, SEC23B, SELENOW, SEMG1, SEMG2, SERINC3, SERTAD1, SERTAD3, SHKBP1, SHLD1, SIPA1L3, SIRPG, SIRT2, SIX5, SLA2, SLC17A7, SLC1A5, SLC23A2, SLC24A3, SLC25A42, SLC27A5, SLC32A1, SLC35H1, SLC4A11, SLC52A3, SLC5A5, SLC7A10, SLC9A8, SLPI, SLX4IP, SMOX, SNAI1, SNRNP70, SNRPB, SNRPB2, SNRPD2, SNTA1, SNX5, SOX12, SPAG4, SPATA2, SPEF1, SPHK2, SPINT2, SPTBN4, SPTLC3, SRC, SRSF6, SRXN1, STK35, STK4, SUGP1, SUGP2, SUPT5H, SYMPK, SYNDIG1, SYNE4, SYS1, SYT3, TASP1, TBC1D20, TBCB, TEAD2, TEX101, TFPT, TGIF2, TGM3, THAP8, TIMM50, TLDC2, TM9SF4, TMC4, TMEM161A, TMX4, TOMM34, TOMM40, TOP1, TOX2, TP53INP2, TPX2, TRAPPC2, TRAPPC6A, TRIM28, TRMT6, TRPC4AP, TRPM4, TSHZ3, TSKS, TSSK6, TTI1, TTLL9, TTPAL, TYROBP, U2AF1L4, U2AF2, UBA52, UBE2C, UBE2M, UBE2S, UBOX5, UPF1, UQCRFS1, URI1, VASP, VRK3, VSTM2L, WDR88, WFDC3, XRCC1, XRN2, YIF1B, YWHAB, ZBTB32, ZBTB45, ZCCHC3, ZFP14, ZFP30, ZFP36, ZFP82, ZHX3, ZMYND8, ZNF101, ZNF112, ZNF133, ZNF134, ZNF155, ZNF160, ZNF17, ZNF175, ZNF180, ZNF181, ZNF211, ZNF221, ZNF222, ZNF223, ZNF224, ZNF226, ZNF227, ZNF229, ZNF233, ZNF234, ZNF235, ZNF256, ZNF260, ZNF264, ZNF28, ZNF284, ZNF285, ZNF296, ZNF30, ZNF302, ZNF304, ZNF320, ZNF324, ZNF329, ZNF331, ZNF334, ZNF335, ZNF337, ZNF341, ZNF343, ZNF345, ZNF350, ZNF383, ZNF415, ZNF416, ZNF417, ZNF419, ZNF420, ZNF428, ZNF432, ZNF444, ZNF45, ZNF460, ZNF461, ZNF468, ZNF471, ZNF480, ZNF507, ZNF529, ZNF530, ZNF541, ZNF543, ZNF544, ZNF546, ZNF548, ZNF549, ZNF550, ZNF551, ZNF552, ZNF565, ZNF566, ZNF567, ZNF569, ZNF571, ZNF573, ZNF574, ZNF575, ZNF580, ZNF582, ZNF583, ZNF584, ZNF585A, ZNF585B, ZNF586, ZNF587, ZNF599, ZNF600, ZNF607, ZNF610, ZNF611, ZNF613, ZNF614, ZNF615, ZNF628, ZNF649, ZNF665, ZNF667, ZNF682, ZNF701, ZNF71, ZNF765, ZNF766, ZNF773, ZNF776, ZNF780A, ZNF780B, ZNF784, ZNF787, ZNF790, ZNF792, ZNF793, ZNF808, ZNF813, ZNF83, ZNF875, ZSCAN22, ZSCAN5A, ZSWIM1

Column: pone.0003645.s008.xls-AcH3Overlap_Run1_0_005_csv-downgene_name
Caption: reproduced in exactly two of the three (Figure 1A). Their coordinates are provided in **Table S1**  189 L1/L2 ARORs and 1,189 AcH3 occupied regions(0.60 MB XLS)  Click here for additional data file
Genes (608): A1BG, AAR2, ABHD12, ACOT8, ACSS1, ACSS2, ACTL10, ACTMAP, ACTN4, ACTR5, ADA, ADIG, AHCY, AKT1S1, AKT2, ALDH16A1, ALKBH6, ANKEF1, ANKRD27, AP2A1, AP2S1, AP5S1, APMAP, APOC1, APOC4, APOE, ARHGAP35, ARHGEF1, ARRDC2, ASIP, ATP13A1, ATRN, B4GALT5, BANF2, BBC3, BCAT2, BCL2L1, BFSP1, BICRA, BLCAP, BLVRB, BMP2, BRSK1, BTBD3, C19orf12, C19orf33, C19orf47, C20orf144, C20orf96, CAPNS1, CARD8, CATSPERG, CBFA2T2, CBLC, CCDC106, CCDC124, CCDC9, CCDC97, CD79A, CDC25B, CDK5RAP1, CDS2, CEACAM19, CEBPA, CENPB, CEP89, CFAP61, CHD6, CHGB, CHMP2A, CIC, CLASRP, CLPTM1, CNFN, CNOT3, COMMD7, COMP, COPE, COQ8B, COX6B1, CPNE1, CPXM1, CRLS1, CRTC1, CSE1L, CSNK2A1, CST3, CST7, CTNNBL1, DBP, DDRGK1, DDX27, DEDD2, DHDH, DHX34, DHX35, DLGAP4, DLL3, DMPK, DMWD, DNAAF3, DNAAF9, DNMT3B, DPF1, DSN1, DSTN, DTD1, DUSP15, DYNLRB1, DYRK1B, DZANK1, E2F1, ECH1, EDEM2, EGLN2, EID2, EID2B, EIF2S2, EIF3K, EIF6, ELL, ELMO2, EPB41L1, EPN1, ERCC1, ERCC2, ERF, ERGIC3, ESF1, ETFB, ETHE1, EXOC3L2, EXOSC5, EYA2, FAM110A, FBL, FBXO46, FERMT1, FITM2, FIZ1, FKBP8, FKRP, FLRT3, FOSB, FTL, FUT1, FUZ, GALP, GARRE1, GATAD2A, GDF15, GDF5, GEMIN7, GFRA4, GGT7, GINS1, GMFG, GMIP, GNRH2, GP6, GPATCH1, GPI, GPR32, GRAMD1A, GRWD1, GSK3A, GSS, GTSF1L, GYS1, GZF1, HAUS5, HM13, HNRNPL, HNRNPUL1, HOMER3, HPN, HRC, HSD17B14, ID1, IDH3B, IFI30, IFT52, IGFLR1, IL4I1, IRF2BP1, IRF3, IRGQ, ISOC2, ITCH, ITPA, IZUMO2, JAG1, KCNS1, KCTD15, KDELR1, KIF16B, KIF3B, KIZ, KLK2, KLK3, KLK4, KMT5C, KPTN, KXD1, L3MBTL1, LENG1, LENG9, LGI4, LHB, LIG1, LIN37, LPAR2, LPIN3, LRFN3, LRP3, LSM14A, LSM4, LSR, LTBP4, LYPD3, MACROD2, MAFB, MANBAL, MAP1LC3A, MAP1S, MAP3K10, MATN4, MAVS, MBOAT7, MED25, MEF2B, MEGF8, MKKS, MPV17L2, MROH8, MRPS26, MTCL2, MYADM, MYBL2, MZF1, NANP, NAPA, NAPB, NAPSA, NAT14, NCOA3, NCOA5, NCOA6, NDRG3, NECAB3, NECTIN2, NEURL2, NFKBID, NFS1, NKX2-2, NLRP2, NLRP9, NNAT, NOL4L, NOP53, NOP56, NOSIP, NOVA2, NPAS1, NR1H2, NR2C2AP, NRSN2, NSFL1C, NUCB1, NXT1, OPA3, OSCAR, OSER1, OVOL2, PAF1, PAFAH1B3, PAK4, PANK2, PAX1, PBX4, PCED1A, PCNA, PCSK2, PDCD2L, PDCD5, PDE4C, PDRG1, PEPD, PGLS, PGPEP1, PHF20, PHLDB3, PIGT, PIGU, PIH1D1, PIK3R2, PKIG, PLAGL2, PLAUR, PLCB1, PLCB4, PLCG1, PLD3, PLEKHF1, PLEKHG2, PNKP, POLD1, POLR2I, POP4, POU2F2, PPFIA3, PPP1R12C, PPP1R13L, PPP1R15A, PPP1R16B, PPP2R1A, PPP5C, PPP6R1, PREX1, PRKD2, PRMT1, PRNP, PROCR, PROSER3, PRR12, PSMC4, PSMD8, PSMF1, PTGIR, PTOV1, PTPRA, PYGB, RAB3A, RAB4B, RABAC1, RALGAPA2, RALGAPB, RALY, RASSF2, RBBP9, RBCK1, RBL1, RDH13, REX1BD, RHPN2, RIN2, RNF114, RNF24, RPL13A, RPL18, RPL18A, RPL28, RPS11, RPS16, RPS19, RPS5, RPS9, RRAS, RRBP1, SACK1D, SAMD4B, SAMHD1, SARS2, SCAND1, SCP2D1, SDC4, SDCBP2, SEC23B, SELENOV, SELENOW, SEMG2, SERINC3, SERTAD1, SERTAD3, SHANK1, SHKBP1, SHLD1, SIGLEC10, SIGLEC9, SIRPA, SIRT2, SIX5, SLA2, SLC1A5, SLC23A2, SLC25A42, SLC27A5, SLC32A1, SLC35H1, SLC52A3, SLC6A16, SLC9A8, SLPI, SMOX, SNAI1, SNPH, SNRNP70, SNRPB, SNRPB2, SNRPD2, SNTA1, SNX5, SOX12, SPAG4, SPATA2, SPEF1, SPINT2, SPTLC3, SRC, SRSF6, STAU1, STK35, SUGP1, SUGP2, SULF2, SULT2B1, SUPT5H, SYMPK, SYNE4, SYS1, TASP1, TBC1D20, TDRD12, TEAD2, TFPT, TGIF2, TGM2, TGM3, TGM6, THAP8, TIMM50, TLDC2, TM9SF4, TMC4, TMEM160, TMEM161A, TMEM230, TMX4, TOMM34, TOMM40, TOP1, TOX2, TP53INP2, TPX2, TRAPPC2, TRAPPC6A, TRIM28, TRMT6, TRPC4AP, TRPM4, TSHZ3, TSSK6, TTC9B, TTI1, TTLL9, TTPAL, U2AF1L4, U2AF2, UBA52, UBE2C, UBE2M, UBE2S, UBOX5, UNC13A, UPF1, UQCC1, UQCRFS1, URI1, USF2, VASP, VRK3, VSTM2L, WFDC2, WFDC3, WTIP, XRCC1, XRN2, YIF1B, YWHAB, ZBTB32, ZBTB45, ZCCHC3, ZFP30, ZFP36, ZFP82, ZHX3, ZMYND8, ZNF112, ZNF133, ZNF134, ZNF14, ZNF155, ZNF160, ZNF17, ZNF175, ZNF180, ZNF181, ZNF211, ZNF221, ZNF222, ZNF223, ZNF224, ZNF226, ZNF227, ZNF229, ZNF233, ZNF234, ZNF235, ZNF256, ZNF260, ZNF264, ZNF28, ZNF284, ZNF285, ZNF296, ZNF30, ZNF302, ZNF304, ZNF320, ZNF324, ZNF329, ZNF331, ZNF334, ZNF335, ZNF337, ZNF341, ZNF343, ZNF345, ZNF350, ZNF383, ZNF415, ZNF416, ZNF417, ZNF418, ZNF419, ZNF420, ZNF428, ZNF432, ZNF444, ZNF45, ZNF460, ZNF461, ZNF468, ZNF471, ZNF480, ZNF507, ZNF529, ZNF530, ZNF536, ZNF543, ZNF544, ZNF546, ZNF548, ZNF549, ZNF550, ZNF551, ZNF552, ZNF565, ZNF566, ZNF567, ZNF569, ZNF571, ZNF573, ZNF574, ZNF575, ZNF580, ZNF582, ZNF583, ZNF584, ZNF585A, ZNF585B, ZNF586, ZNF587, ZNF599, ZNF600, ZNF607, ZNF610, ZNF611, ZNF613, ZNF614, ZNF615, ZNF628, ZNF649, ZNF665, ZNF667, ZNF701, ZNF71, ZNF765, ZNF766, ZNF773, ZNF776, ZNF780A, ZNF780B, ZNF784, ZNF787, ZNF790, ZNF792, ZNF793, ZNF805, ZNF808, ZNF813, ZNF83, ZNF835, ZNF875, ZNF90, ZSCAN22, ZSCAN5A, ZSWIM1
